Paper: PMC10212766
Gene lists read by software from the paper's tables and supplementary files (Rummagene). Names were converted to human gene symbols, whatever the organism studied; row order is not kept.

Column: 43018_2023_556_MOESM20_ESM.xlsx-ED_Fig_8a-Unnamed_1
Genes (5): ASS1, SLC2A1, HK1, SLC20A1, IDH2

Column: 43018_2023_556_MOESM19_ESM.xlsx-ED_Fig_7f-Unnamed_1
Genes (107): BAZ2B, ZNF575, RPL6, LYRM4, SPECC1L, WDR13, UACA, ZRANB3, CEP350, PDE4DIP, MTHFR, CCDC157, RUFY2, SYNE2, BBLN, ZFC3H1, MAP2, FGD4, KMT2A, PIH1D2, PHF3, RAB32, SYNE1, GNB1L, ZNF638, CENPE, GOLGA4, MAPK8IP3, ZSCAN26, LCA5, ANKRD11, H2AX, ZYX, SPEN, THYN1, ADRM1, STXBP4, ECHDC1, NSUN2, SCLT1, NCOR1, EEA1, SSBP1, RASSF7, RGS3, FBL, HIKESHI, CORO6, PIN4, PLK1, SOD2, THG1L, UCHL3, NFKB1, DDT, SLC4A3, DYNLL2, ODF2L, CEP290, PPP2CB, SF3B5, CLPP, C1D, NPR2, TPR, PCM1, GOLGB1, PEMT, HECW2, CMSS1, CUTA, HNF4A, CARNMT1, ZNF397, CCDC88A, NABP2, BBS1, SDF2L1, MRPS11, FYCO1, ARRDC3, SGO1, STK11, TRIP11, EGFR, CIAPIN1, IFT74, MRPS24, APIP, APC, TMF1, ZNF318, ZMYM5, NFKBIZ, PPP3R2, SAMM50, SCAMP3, MYL6B, ATF6B, CISD1, BBX, ANK1, CEP162, CPAP, TIMM13, CEP170, GGCT
